Paper: PMC7974519
Gene lists read by software from the paper's tables and supplementary files (Rummagene). Names were converted to human gene symbols, whatever the organism studied; row order is not kept.

Column: jcav12p1884.nxml--Hub_gene
Caption: 1st Strand cDNA Synthesis Kit (Yeason, Shanghai, China). The experimental protocol was gDNA removal (4**2**)  Real-time PCR primers used for six hub genes and β-actinCD163EHHADHKIAA0101SLC16A2SPP1THBS4β-actin
Genes (7): CD163, EHHADH, HR, PCLAF, SLC16A2, SPP1, THBS4

Column: jcav12p1884.nxml--Gene
Genes (6): CD163, EHHADH, PCLAF, SLC16A2, SPP1, THBS4
